Paper: PMC8636740
Gene lists read by software from the paper's tables and supplementary files (Rummagene). Names were converted to human gene symbols, whatever the organism studied; row order is not kept.

Column: mmc1.docx-0-Genes
Caption: Multimedia component 1
Genes (6): BMP2, TNFRSF11A, CCR7, MMP9, OSM, IL6
